Paper: PMC9822106 (part 69 of 178)
Source: Rummagene, which extracts columns of genes from supplementary tables. Genes are given as human symbols even where the study used another organism, and not in the table's order.

Column: pcbi.1010761.s009.xlsx-Epi_GEMs-V986
Genes (47): ANKRD49, PMP22, SLFN11, PMAIP1, TMX3, TRIM59, SMCO4, MTRFR, PRKAB2, FGFBP1, SBF1, BCAM, BAG3, TMEM192, ZNF568, GAB2, ZNF517, RCHY1, THAP5, POGK, ACP6, PLCXD1, DGCR2, TMEM143, UGGT1, TMEM229B, HEXIM1, SEMA7A, PCBP3, SLC25A26, NATD1, POU2F1, CX3CR1, FBXO9, LEMD3, RPS29, PIK3R3, SLC4A7, AGGF1, PROCA1, SGTB, RNF4, HBA2, RBM10, VTI1A, PADI2, PLCB1

Column: pcbi.1010761.s009.xlsx-Epi_GEMs-V987
Genes (46): C2CD4B, ADAMTS10, LRP2BP, ST6GALNAC3, PIK3CA, NPHP3, FHIP2A, SYNC, NGDN, ST6GAL1, PPM1D, SULT1A3, NRIP1, MMP13, MYD88, ZFPM1, WDR5B, ASB8, AEBP2, LATS1, BAMBI, ZNF652, E2F5, TMEM41B, IRAG2, NUDT7, BHLHE40, SGMS1, MAP4K5, PPP6R2, MAP3K1, TMEM260, PHKG2, MMP19, ETNK1, CXCL2, DGCR6, SMG7, PTGR3, DEGS2, ACKR3, NDE1, SRF, HIP1R, FGFR1, HVCN1

Column: pcbi.1010761.s009.xlsx-Epi_GEMs-V988
Genes (48): CENATAC, BACE2, MPRIP, APAF1, AGA, FBRS, GALNT1, PCDH17, LEPR, AEBP2, SERTAD2, ZNF319, POLR3E, DCAF15, NBN, HIF1AN, AKAP8, CCL22, CTBS, LRP3, CPEB2, MSRB1, GPRASP1, TRIM5, DST, HMBOX1, STXBP3, ZBP1, USP21, USP33, TRPS1, TBK1, RPUSD2, TPRG1, SNAPC1, TRIM52, TMEM91, ATP10A, FAM219B, STAB1, FBXO21, ATP6V0A2, LRIG2, AGAP2, DPYD, ITPKB, ATG2A, PTPRE

Column: pcbi.1010761.s009.xlsx-Epi_GEMs-V989
Genes (45): ATP11A, RBM26, OXSR1, CDH13, TSLIG2, HMBOX1, CEP78, ARHGAP12, DPF2, ATM, GCLC, PLEK, THAP6, TENT2, SUPT3H, CCNY, WAPL, PDE7B, HOXB3, ZNF879, GPALPP1, RAD1, BTN3A3, APPL1, ZNF44, RALGAPA2, CEP135, DCLRE1C, CCDC88A, ZDHHC7, SHROOM1, EXOC2, CCNB2, MESP1, HELZ2, PPM1F, IDE, ARL4A, TTBK2, ZBTB32, KHDC4, MYH11, PHF6, A2M, MAGT1

Column: pcbi.1010761.s009.xlsx-Epi_GEMs-V990
Genes (47): CTTN, ALDH1A1, RBSN, USP12, SEMA4F, PDE4DIP, GHRL, EPAS1, THAP12, SMAD1, RFX3, MT1F, SNX13, SELP, LAMA4, IGFBP4, FBXO3, FAAP100, GALNT2, KLK6, UBLCP1, NFIL3, KCTD12, OAS2, TBC1D10B, NUDT7, ZDHHC17, ZNF362, RAB24, TCIM, MAP2K4, ZNF91, SERF1A, CSGALNACT2, NCF1, RNGTT, KIZ, SACM1L, ZNF703, ITGAX, LRFN1, B3GNT2, TRAF3, MCM3AP, LCOR, TOB2, CDKN2D

Column: pcbi.1010761.s009.xlsx-Epi_GEMs-V991
Genes (43): SIN3A, SSX2IP, PIAS3, LETM2, RASGRP1, GATAD1, SEL1L, VHL, FHIP1B, SLX4, ITGA4, PCGF3, ARFGEF1, ZNF480, SRGAP3, RCAN2, XAB2, AGGF1, PIK3C2A, ZNF121, TAB3, FAM13A, PRCP, S100PBP, CA11, NEK7, PRKD3, CSNK2A2, MYL9, APLNR, H1-4, CRIM1, AHCYL2, SLC5A3, CHI3L2, DCTN4, SEC16A, DZIP3, FNDC3B, SLMAP, PIKFYVE, ZNF765, GPHRB

Column: pcbi.1010761.s009.xlsx-Epi_GEMs-V992
Genes (45): ATAD2B, NQO1, CCDC82, SLC30A7, TMED5, TMCC3, ERN1, WDSUB1, TLK1, ZNF180, SULF1, DAB2, GDPGP1, DCLRE1C, WDFY1, ZNF143, PLVAP, SEL1L, YY1AP1, ZBTB2, FBN2, ATP10A, SPHK2, ABCA4, LYST, MS4A4A, CUL5, SFSWAP, ZNF836, LTO1, CHFR, SNX10, RIPK2, PLAGL2, DAGLB, FBXO3, IL1A, AMMECR1, YTHDF1, ING3, PM20D2, ADAM15, MYO5A, POLM, ZNF544

Column: pcbi.1010761.s009.xlsx-Epi_GEMs-V993
Genes (43): FOXN2, OTUD1, GPANK1, MT2A, ENPP5, DENND2D, ZNF780B, BCL9L, FBF1, ABHD13, C2orf76, DUSP2, TGFBR3L, TLR2, CES4A, PDK4, ACER3, MGST2, PGAP1, CHMP6, RHOQ, SP140L, CARNMT1, SEC24B, DAPK2, S1PR5, ZNF468, RERE, BLOC1S6, FBXW8, RPS6KA5, TAOK1, RAF1, MIOS, LAMA4, CLDND2, PLCB2, NREP, ALKBH6, HPS1, MED29, BCAT1, SEMA4A

Column: pcbi.1010761.s009.xlsx-Epi_GEMs-V994
Genes (47): ECD, HCAR3, TRAF3, ASXL1, BACE2, RELL2, TOR4A, TRIM4, ERMP1, ATF7IP, DAPL1, PIAS2, CHERP, PLCL1, AGPAT3, IL1RAP, TMCC1, TMEM87B, ATG13, SBF2, PRKX, GPD2, SRRT, ICE2, RAB4B, LSM14B, RAP2C, CERK, INPP4B, IDNK, CSF2RB, ZNF778, ZNF280C, LEPR, ZNF836, PEX1, SEPSECS, INTS15, EPHB6, TRIM73, FAR1, ZDHHC1, ARRDC4, GATAD2A, DCAF8, LRIG1, ZNF83

Column: pcbi.1010761.s009.xlsx-Epi_GEMs-V995
Genes (43): FBXO38, POLG, NADSYN1, RNF125, KAT7, PNP, MRPS24, CAMKK2, DISC1, NOTCH2, DIPK2A, NUP43, POLK, TASOR, LETMD1, CUL4B, CCDC174, NPC1, INTS1, TPCN1, CD163, TNF, ZC3H6, SCRN2, VEZF1, EP400, SENP5, PRR4, ANKHD1, MTUS1, RRAGB, CPSF7, NLRP3, STK26, DNAJB4, ZNF263, CNEP1R1, FYRD1, AKT2, ABCG1, RAB30, POGK, KLHL6

Column: pcbi.1010761.s009.xlsx-Epi_GEMs-V996
Genes (45): KCTD7, MIOS, PANK2, TOP3B, ANKRA2, RASSF2, SLC35E1, ANKRD22, FAAP100, ZNF184, SLC9A9, CMPK2, CCN2, EXOSC6, ID3, AGAP6, ORMDL3, KRI1, MAP4K5, RTP4, BNC2, SCO2, GABBR1, PIBF1, KLHL36, ADGRL2, PIK3CA, EFR3A, CEBPA, RCSD1, NGDN, GMFB, GAB2, DENND6B, CYB561D2, COL7A1, ZNF302, MNMIP1, C5orf63, ID4, MYCT1, AGO3, CHMP7, LRP1, RBM26

Column: pcbi.1010761.s009.xlsx-Epi_GEMs-V997
Genes (43): HERC4, ING1, NOMO3, D2HGDH, HACD1, TLE4, ZC2HC1C, LENG8, SLC25A36, AP1S2, PLAGL1, HSD17B7, CKAP4, ZNF419, PDGFRA, VIRMA, PREX1, OSGIN2, FHIP1B, ATP13A2, TOB2, LMCD1, DIS3L2, YJU2B, ZNF2, LPCAT4, NBL1, TRIM33, METRNL, P4HA1, ELL, RBM33, GSPT2, VPS41, CTSK, RC3H1, ADNP2, HELZ2, ALS2, FMNL3, PRKAR2A, RAB27A, PCIF1

Column: pcbi.1010761.s009.xlsx-Epi_GEMs-V998
Genes (46): PRSS8, ATG16L2, ANKRD42, MAP7D3, NPW, ATMIN, YTHDF3, AMFR, RNF138, CDKN2C, COL4A1, TRIOBP, RIC1, LRRC2, CTCF, USP18, AGER, IRAK1, TNKS2, STK26, CLASP2, LMNB1, PPTC7, SLC16A4, SMAD5, NACA2, TMEM267, TMC5, RINL, MALT1, CENPC, CCN5, IFT38, TAF1C, RNF168, ENPP5, MPPE1, TAF3, RCOR3, COX4I2, GCA, AP1S3, FURIN, ZNF254, CGAS, NEK8

Column: pcbi.1010761.s009.xlsx-Epi_GEMs-V999
Genes (46): BACH1, ME2, AKAP8L, IDO1, HILPDA, MARF1, RP9, ZNF652, DEGS2, TMEM60, ZNF544, UXS1, ZMAT3, ATP10D, ARMCX5, LAMB3, SPON2, MICB, GPR35, ATP6V0A1, SLCO3A1, TBC1D15, LRG1, DAPL1, CC2D1A, TXK, TNNI2, HSPG2, SLC51A, ZNF845, TAF13, NCKAP5L, ECE1, ZNF7, SGSM2, SEC23A, INAFM1, ARHGAP27, SLC27A3, G0S2, CYTL1, PPFIA1, H2AX, DDX10, SH2D2A, GON4L

Column: pcbi.1010761.s009.xlsx-Epi_GEMs-V1000
Genes (45): RAB30, OPA1, ULK1, NFATC2IP, SCAMP1, DOK3, WDR82, PPM1N, RAB33B, CCNYL1, ELP2, PRELP, FMO4, EEF1G, SGPP1, CRTC1, SUPT6H, EP300, TMPRSS11A, ADGRE2, PTPRJ, ARMCX5, MTMR3, DDHD2, ABHD2, ADA, GPS2, URI1, H2BC21, ATXN3, IP6K1, AKAP11, MGST2, ZBTB44, DBF4, CEACAM1, TUBGCP2, ACAT1, BLM, ZFP14, CLMB, YY1AP1, TFF3, FBXW4, ZNF395

Column: pcbi.1010761.s009.xlsx-Epi_GEMs-V1001
Genes (44): HSDL1, CXCL16, KIR2DL4, DCP1A, PPP1R3E, GARRE1, CLEC14A, SLC35A3, NR2F1, SLC7A11, BTG2, EPS15L1, HENMT1, ST8SIA4, MARF1, RNPC3, ME2, CNOT9, SENP5, CXCL1, RNF135, GNLY, NUP50, CHUK, RC3H1, CCL2, MS4A6A, DUSP16, ZNF554, PNP, ZBTB1, C12orf76, FOXJ3, TAPBPL, SNRK, TNK2, EFNA5, RANGRF, ATXN2, DHX30, MMP12, IL2, CD300C, ATXN3

Column: pcbi.1010761.s009.xlsx-Epi_GEMs-V1002
Genes (42): APOM, LYAR, ID3, C15orf40, LRRC37A2, NPHP3, CPNE2, MRE11, ATAD2, MXD1, LRRC8D, PAK1, OPA1, LPCAT4, ZNF524, HIPK1, TUBGCP6, KRTDAP, CCDC88A, GNS, IRAK1, IDE, ZNF407, UBE2C, ZNF419, RPS3, TFEC, UBQLN2, EBF1, TMLHE, CCDC97, CDK11B, NPC2, SATB1, NKAPD1, DAPL1, BMF, VPS13B, DHX34, OLFML2A, AGAP6, PRKCA

Column: pcbi.1010761.s009.xlsx-Epi_GEMs-V1003
Genes (47): POLR3E, MLLT6, REV3L, PRRT3, YTHDC2, PIK3CA, C2CD2L, CAVIN2, JSRP1, VAV1, TACC3, RNF220, PLCL2, GRK5, CP, ZNF395, R3HDM2, FKBP4, STN1, MS4A4A, TGFBI, RBM27, PLAC8, CIDEB, GNPAT, HAL, DICER1, LPAR6, IST1, TCF7L2, PRPF3, HGSNAT, RFX5, ELP2, H2AC8, MOB1B, GARIN2, CERK, PATL1, SEC24C, MTERF2, METTL4, CCDC144A, NTHL1, VIRMA, SLC36A1, NCK2

Column: pcbi.1010761.s009.xlsx-Epi_GEMs-V1004
Genes (44): MDC1, ZNF568, ABI3, SLC36A4, NOL10, CMPK2, ABHD13, SNRNP48, SLC16A11, RNASE7, RFTN1, C3, PILRB, PRSS22, SERTAD3, PDE6G, MIEF1, TLK1, DOCK5, CLEC16A, CNOT11, IL1R2, FAM117A, GADD45G, GNL3L, GABPA, ASRGL1, HOPX, CNNM2, MMP19, EID3, SLC35A3, TBX21, TGFA, RABEP2, MBD2, CTHRC1, SESN3, TSLIG3C, KBTBD2, ZNF10, AP3M1, MTRFR, CIART

Column: pcbi.1010761.s009.xlsx-Epi_GEMs-V1005
Genes (45): DIS3L2, IFT38, CNOT8, PHTF2, RALGAPA1, PSMA6, PROSER3, ZFYVE16, GGA3, POLK, HELQ, CCL18, HDAC7, ASXL2, PARP12, WDTC1, SGK1, TAPBPL, PHC1, APOBEC3A, C2orf69, ZNF808, RABL2A, JAG2, PIP4P2, C2orf68, RNF141, GIMAP7, SAMD1, RBM10, CEP350, LMTK3, COX7A1, RIN2, SLMAP, NADK, FCHSD1, TCEANC2, FAM91A1, TMT1A, CYP24A1, TCEANC, CUL4A, SYS1, MYO1F

Column: pcbi.1010761.s009.xlsx-Epi_GEMs-V1006
Genes (46): MAP1LC3B2, GNB5, MLXIP, SLC24A1, FLT4, BCL2L11, TCEAL9, RNF144B, KLF10, ABHD5, SLC27A3, GPD2, GSE1, THBD, BLTP1, RFWD3, DUSP10, ARL14EP, CA9, LPGAT1, HIP1R, IPMK, TRIM66, LMO7, HHEX, SLC35E2B, PIK3R1, PNPT1, AHCYL2, STRN3, C11orf71, DYRK1B, IL1B, SMAD9, CXCL13, ELK3, CNTNAP3B, TRAPPC2, RNF170, HECTD4, GMEB2, SLC35E3, TMEM144, BOLA2B, RGS3, METTL17

Column: pcbi.1010761.s009.xlsx-Epi_GEMs-V1007
Genes (48): SF3A2, LTBP4, RABGEF1, NMT2, C2orf42, DNAJB4, IRAK1, ZNF148, H6PD, ZNF397, CNOT4, FLOT2, ADGRL2, ICE2, SLC25A38, C9orf72, TARBP1, NISCH, EPHA2, CDH13, ZNF654, TMEM229B, LYPD2, FRS3, PTCD3, CCDC97, SELENON, SBF2, RAD54L2, LPCAT4, KCNK12, TMEM107, BCL9L, ZDHHC1, RBM22, MAP2K7, S100B, MAN2A1, DDHD2, SIPA1L1, CHFR, MRPL53, CAPN7, COL6A1, NIN, SLC6A14, C17orf67, MFGE8

Column: pcbi.1010761.s009.xlsx-Epi_GEMs-V1008
Genes (45): DGKE, RNF44, CEP290, SPOPL, IFIT3, SEMA3B, RNFT1, NPEPPS, SBF1, IL6, ITGA9, CEBPA, MAOB, NKG7, PBX4, RNF214, DHX57, INTS8, HSH2D, GABRP, CD9, CCNYL1, GREM1, AGFG2, ABR, FRY, ALPK1, SOAT1, STC2, CCNT1, CPM, KAT7, ZKSCAN2, XIAP, MALT1, CSGALNACT2, ERMAP, RNGTT, BLTP1, CCDC82, TSPAN1, ETFDH, TUBB2A, VIRMA, MRNIP

Column: pcbi.1010761.s009.xlsx-Epi_GEMs-V1009
Genes (45): TRAPPC5, XIAP, RFTN1, CTC1, SYK, MSH3, MAVS, SNRK, WWP1, MOAP1, KLK5, OSGEPL1, IL32, ZBTB48, HPGD, HACE1, KLHL21, NACC2, EBI3, NEK5, HDIP1, CPNE2, AGAP9, TM4SF1, HBEGF, DOCK9, SPATA33, PDPK1, N4BP1, MICA, DLC1, ZNF567, AP1AR, LIPT1, NCKAP5L, LGALS8, CDK19, PMS1, PRMT2IP, DDHD1, GOLPH3, SPAG9, INTS3, TANGO2, CATSPER2

Column: pcbi.1010761.s009.xlsx-Epi_GEMs-V1010
Genes (45): PDP1, DUSP14, MEST, KREMEN2, PHC2, SPIDR, HERC2, HAGHL, BCAS4, MAPRE2, UBXN7, AMDHD2, R3HDM1, TNNC2, SIPA1L1, BLTP2, ARID3A, OTUD5, CLEC4A, FOXJ3, KIFC2, LPCAT4, CREM, CDYL2, RPS6KB1, TRAF3, UBE2S, STX17, SPEN, RBP7, KIAA0513, ARL8A, CCDC18, GNLY, EML3, GAK, RP2, CNBD2, KIF19, ING3, CREBBP, DDIT4, ESYT2, PHACTR1, BTN3A3

Column: pcbi.1010761.s009.xlsx-Epi_GEMs-V1011
Genes (47): DIDO1, TNPO3, TRAF3, DOT1L, PPM1K, G2E3, ZNF554, SLC31A2, MYSM1, ERGIC1, ZNF317, RUNX1, ACVRL1, NSUN6, BAG5, MS4A6A, AGTPBP1, HACE1, PLPPR2, UBAP1L, TAB2, RDH10, NRP1, PALM, DNAH1, KLHL2, KAT6B, FCF1, ZBED2, GALNT6, ZBED6, ACSS1, LRRC28, RBM45, NSF, C5orf22, FAM76B, HERC3, FICD, NSUN3, SEC24C, ZNF524, AKAP8L, NIN, SLC9A9, YY1AP1, HGS

Column: pcbi.1010761.s009.xlsx-Epi_GEMs-V1012
Genes (45): PLPP1, RAP1GDS1, PRKAR2A, FURIN, TRIM11, RDH11, NADK, RFWD3, CALHM2, SLC18B1, LGALS7B, MMP7, VIRMA, ELAPOR1, PPIP5K2, MINDY1, PAQR3, IGFBP3, TRIM35, EML3, LEMD3, BICDL1, TMEM87B, ARL17A, KLHL9, ANK3, BAG5, DPP4, ZNF200, MNT, LEAP2, SDR39U1, MTMR10, CUL4B, MED1, SLC25A42, SMURF2, NDE1, CDH23, CWC25, FBXO9, FBXO11, MED16, HDAC9, DICER1

Column: pcbi.1010761.s009.xlsx-Epi_GEMs-V1013
Genes (40): SF3B3, TIMP1, THAP5, CNOT4, DYRK2, DCUN1D1, TUBB6, TOR1AIP2, BORCS5, SLC2A3, FBXO38, SESTD1, BBIP1, ZNF41, EXOC3, CNPPD1, LAMA3, POU2F2, PIP5K1B, SPINK6, YTHDC2, ATP1B1, MALT1, WHRN, ZDHHC6, GPAT4, SMAD4, SGSM3, RAPGEF1, CTSS, LYSMD3, ATP13A2, RHOV, COL14A1, L3MBTL4, AHI1, KIAA0040, HTT, BGN, ACKR3

Column: pcbi.1010761.s009.xlsx-Epi_GEMs-V1014
Genes (48): FMR1, TMEM45A, ITPK1, CD52, ARID1B, KLHDC7B, SUPT3H, SOCS7, POM121C, ICA1L, PGPEP1, CHMP6, DGKQ, NTS, ABRAXAS1, WAPL, GK, VPS9D1, SLC6A16, ZSWIM9, LRRC28, THUMPD1, RIN2, ZNF256, RBM45, ATG13, DHX38, ZDHHC21, OSGIN2, THAP7, GLUL, SLFN13, ARSD, GLYR1, BRD10, C2CD5, ANKRD27, SETD6, VPS54, CASD1, PPM1N, SEC23IP, ATP2B4, PHC2, RNF43, DAGLB, CCNK, FLT4

Column: pcbi.1010761.s009.xlsx-Epi_GEMs-V1015
Genes (44): KCNJ8, SMARCC2, MRPS31, CDK11B, ANKRD52, PCOLCE2, RYBP, BRD10, SENP5, TMPRSS11D, USE1, SMIM1, MAP3K1, ZNF398, ANKHD1, MVB12B, ZNF101, ZNF83, MAD2L1, GNB4, NCOA3, PITPNM1, FOXJ3, ZMYND8, TSPOAP1, WASHC1, PRKRIP1, PDS5B, IRAK1, FBXW4, CEMIP2, RORA, FADS3, IREB2, GTF2H2C, ATG7, SERPINA1, C9orf72, HAGHL, D2HGDH, RAB4B, SGF29, MAST4, PITPNC1

Column: pcbi.1010761.s009.xlsx-Epi_GEMs-V1016
Genes (44): CISH, POU2F1, MCM7, CDKN1C, MLLT3, NCOR2, CREBZF, LGALS7, TSC22D2, BCL6, NDST2, RASD1, FUOM, SFMBT2, MIS18BP1, MARK2, ECHDC2, CD300A, BDP1, MTUS1, LTB4R, SDC4, SP140L, PIP4P2, UBE4B, PALM, CHML, TNFSF4, DENND10, NREP, OAS3, PPP6R3, ABHD2, MYO6, LGALS1, SECTM1, GLE1, SACM1L, MAP2K7, UBE2C, ALG11, CAMKK2, TLR10, TBL1X

Column: pcbi.1010761.s009.xlsx-Epi_GEMs-V1017
Genes (42): LPGAT1, PTPN9, SEC31B, NPIPA1, SF3A2, CDK19, EAF1, ST6GALNAC6, TBXAS1, PTPRG, CCNY, ZNF721, PTAR1, NCOA3, CCNYL1, NUP50, KRT8, ZNF121, RHBDF2, HERC3, CDKN2D, ADM, CCL22, DIDO1, SENP7, ZBTB24, MGRN1, AFTPH, NABP1, ZBTB48, MFSD11, TTC7A, PARP12, BCO2, TMEM168, KYAT1, MMP3, RDH13, RGP1, IER5L, SPIDR, TUBGCP5

Column: pcbi.1010761.s009.xlsx-Epi_GEMs-V1018
Genes (47): ZNF266, BMI1, SERTAD2, STARD3, TMEM209, FAM43A, HMGCS1, NAPB, CLEC10A, COG2, C6orf136, CREB5, TLR2, TPCN1, GFOD1, CST6, CCP110, LTC4S, FBXO28, RHOBTB3, YTHDC2, ABHD17A, TYW1B, ZNF141, MSL1, NCOA2, ETS2, CDKN2AIP, GLIPR2, ASXL2, UNC13D, SECISBP2L, PPP1R14A, DCAF1, URI1, NCALD, CFB, MLLT3, DPYD, ARL4C, NUAK1, SFSWAP, RBM33, SYK, RPS6KA5, PRDM8, LYNX1

Column: pcbi.1010761.s009.xlsx-Epi_GEMs-V1019
Genes (45): CTSV, MPP7, ZNF652, ZBTB32, ARHGAP1, KBTBD7, NADSYN1, JADE2, KRT6B, MCM3, ZNF430, MED13L, PI4KB, TCEANC2, PIGG, TAF4, AREL1, SETD2, CAMK2G, GCH1, CPNE2, HERC6, CCDC174, CDC42EP3, COA6, CTCF, FLOT2, PHACTR4, RPRD2, FOXK1, SYNGAP1, CUL4B, RUNX2, TRIP12, KIAA0586, UBN2, NEK8, RHOU, COG2, EMCN, TNFSF13B, PPFIA1, PCNA, PDGFRA, ACTR3B

Column: pcbi.1010761.s009.xlsx-Epi_GEMs-V1020
Genes (48): ATP13A2, CPPED1, ECD, RASSF6, DIO2, SLC6A6, MMP7, MTMR6, TMEM167B, RAB1B, OTULIN, PBX4, ZNF101, SEZ6, BCL2L14, RBM43, ZCCHC24, ZNF688, AP4E1, ZNF75A, DIPK2A, SBK1, NRP2, ZBTB41, RERE, MIA3, KLF7, LDLR, RAB11FIP1, STARD3, PHLDB3, SEC24D, COA6, KPNA6, ZCWPW1, PATL2, RAB33B, JAK2, NUMA1, PRR14, MDM2, DOT1L, NRG1, TRABD2A, TAF13, ITPRID2, GBP5, MMP9

Column: pcbi.1010761.s009.xlsx-Epi_GEMs-V1021
Genes (45): CD28, AOPEP, JMJD6, SSH1, CGRRF1, CTDSPL2, HRH2, ATF2, G0S2, PLCH2, KIF22, ZNF830, NCALD, IGFBP4, PHKB, MAP9, UPF3B, GNLY, STIM1, STXBP3, RCBTB2, ZNF234, SMPDL3A, NADK, ABL2, SMAD1, CCDC186, NCF1, PHF6, OAS3, EGLN3, SETD6, UCN, ZBTB38, NOCT, SMC1A, BMPR2, PRR5L, CXCL1, DNAAF9, CAMK2G, GOLGB1, UBQLN2, VEZF1, AP4S1

Column: pcbi.1010761.s009.xlsx-Epi_GEMs-V1022
Genes (46): ITCH, ZNF586, UGGT1, SECISBP2L, CD38, SELENON, ETNK1, ANKRA2, RB1, ANGPTL2, PDE9A, NRIP1, DSE, RRAGD, PTGIR, PIBF1, DENND1B, DCLRE1C, ZNG1B, BCL9L, MCPH1, IGSF8, PPM1M, LSM14B, PPP6R3, COL6A1, THAP1, VCPKMT, COL5A1, CCNK, IGHMBP2, PIP5K1B, CRABP2, CITED2, USP47, PFKFB3, TMEM62, CTBS, ADGRG1, CTDSPL2, ZNF451, ENTPD1, CEP57, CIDEB, CCDC97, RGPD5

Column: pcbi.1010761.s009.xlsx-Epi_GEMs-V1023
Genes (47): SSBP2, SAMD4A, RNF144B, FBXW11, TAF8, GRAMD1B, SMCHD1, MED23, BTN3A3, TUT7, LRRC8B, DGKH, UHRF2, GARIN2, MKNK2, FCGR3A, XYLT1, ARL5B, ST8SIA4, EXOC2, UGDH, PPP1R12B, RNF4, YY1AP1, MCM5, RBM12, KRT16, LRRC17, SERPINA1, SPIB, ACSF3, KPNA6, RHEX, CEP290, PLAU, GABRP, POM121C, ZSCAN5A, FICD, RFX7, PCDH12, ZMYND8, AUTS2, CAMK1, YLPM1, IL32, VIPR1

Column: pcbi.1010761.s009.xlsx-Epi_GEMs-V1024
Genes (45): ATOSB, PRKCH, GRAMD4, SLC35E3, ICA1, SLF1, CACUL1, DDX3Y, HSDL1, ZNF783, ZBTB41, SLC16A11, TMEM71, SPEN, CDK12, AGO4, SUSD6, RGS14, PATL1, THAP12, LRRC69, JMY, CTC1, CXCL9, LIPE, ACSS1, GALNT1, TRIB3, SLCO4A1, CDADC1, APOD, SLC20A1, ZHX2, OTUD7A, SAMD4B, H1-3, SPHK1, MAP4K4, TOB1, PTCD3, ACOX1, METTL22, SNAI3, ZBTB10, GLYR1

Column: pcbi.1010761.s009.xlsx-Epi_GEMs-V1025
Genes (47): FKBP11, SENP6, YPEL2, ABHD15, ZNF431, SLC39A9, SBNO2, MPZL2, ERMAP, NBR1, USP7, PPP1R3E, FRY, NUDT19, LRIG1, FBLN1, AXIN1, TP53I11, TAPBPL, CNTNAP3B, GGT1, FYRD1, FAM167B, ASGR1, HAUS2, RC3H2, RHPN1, RTP4, ATP6V0A1, HCFC1, BCL2L1, L1TD1, UQCC5, TRIOBP, CACUL1, ARMH3, ATXN1L, MYEF2, A2M, PRPF39, TLE3, RB1, HECA, MSH3, USP22, NBPF11, F3

Column: pcbi.1010761.s009.xlsx-Epi_GEMs-V1026
Genes (45): CAMK1D, CAPN10, ADGRG1, FBXL20, EML3, CNTRL, CAPN3, SEMA6B, TDP1, FPR2, ZXDC, ZNF554, IGHMBP2, NRAS, KAT6B, COQ7, FAM217B, CD101, GATAD2A, ARHGEF2, RBM12, ZNF75D, PRKAG2, MAP3K3, NRF1, MIA3, KLHDC10, BCDIN3D, H2BC11, PURA, WDR26, SLC46A3, HES4, R3HDM2, ABHD2, C1orf56, UVSSA, SPRY1, BLOC1S3, SYMPK, UFL1, NEK8, TTC32, SESN2, VHL

Column: pcbi.1010761.s009.xlsx-Epi_GEMs-V1027
Genes (46): IRF4, TRAPPC5, CXCL1, CNNM2, MAN2A1, SYCE1L, CNOT4, SLX4, SLC35E2B, EXOG, DES, NF1, DDX60L, PRKCD, RALGAPB, EP300, RAB4B, DYNC1LI2, VEZF1, RAPGEF3, ABHD14A, TRIM23, KIF3A, TAOK1, GNS, PARD6B, ELK4, ZNF700, KCNQ1, ATF5, AIF1, CC2D1A, NOCT, AP5M1, VCPKMT, FMO5, TASOR2, SYNGR1, DIDO1, KSR1, CNST, METRNL, UBLCP1, FADS3, RAB3GAP1, FOXK1

Column: pcbi.1010761.s009.xlsx-Epi_GEMs-V1028
Genes (44): C20orf204, ZDHHC17, OSGIN2, DAGLB, ZNF688, COA6, FBXO44, UVRAG, ASB8, FAM221A, AP1G2, ZNF222, KANSL2, TRIM25, EXOC6, ITPRIP, GPS2, MACIR, KDM6A, GTF3C1, PLCB1, KCTD7, ERO1A, ZNF502, PBX2, CCDC102B, MICU2, U2AF1, CTC1, SLC30A1, TMTC2, SAP30, UXS1, LIMA1, RABGEF1, ATE1, TCTN3, LRCH3, OSBPL5, HSH2D, BACH1, HGS, MTHFR, HOXD8

Column: pcbi.1010761.s009.xlsx-Epi_GEMs-V1029
Genes (43): SDCBP2, PLBD1, CTHRC1, TOX2, NCBP3, BCAS4, CEP57, PTPRJ, AGER, TBCD, DYSF, GAPVD1, PIGM, TNFRSF21, RUNX2, PTPN9, TMEM182, LAMC1, GAB3, TRUB1, TSC22D2, TPP2, ST6GALNAC3, CACNA2D3, RPA1, VAMP4, SEMA4A, SAMD4A, FOXN2, TK2, MRE11, CYTL1, MKNK2, ZNF277, KLF10, PPM1F, ELK3, PPP1R3E, MMP14, CAPN12, ZDHHC7, PLCH2, TRMT2B

Column: pcbi.1010761.s009.xlsx-Epi_GEMs-V1030
Genes (44): R3HDM1, SLAMF9, SPRY1, ARMCX4, CCR2, FCGR2A, NAP1L2, ATXN7, RNF216, TNS2, SDS, CHKB, F2R, C3orf38, ESYT2, SLC33A1, P2RX7, AHI1, PHACTR1, MBD6, LAT2, HEATR1, CPLX1, HSDL1, DHX37, CORO7, TRIM4, MED13L, AGTPBP1, GHRL, GMCL1, SPIDR, LTN1, ATMIN, ZNF251, SP3, CHMP6, ALG13, HEG1, NRAS, PCID2, DUOX1, CRTC2, ERMAP

Column: pcbi.1010761.s009.xlsx-Epi_GEMs-V1031
Genes (43): CCDC144A, CERT1, LYST, RANGRF, TRAF3, SNAPC4, TNKS2, CUL4B, ABTB3, MED29, ZNF37A, ZNF282, TARS3, ITGAE, ZZEF1, USP35, EXOG, MPZ, CHD7, KLK8, ZBTB49, DYRK2, CCNYL1, SERTAD3, PRKACB, TLE4, TCF20, NAMPT, NFIL3, JARID2, HMGCR, MRPS31, SERPINI1, TTLL4, DAGLB, MTRFR, HOXD9, MAP4K5, RAPGEF6, PLEKHH2, TCHP, MBD3, RASA1

Column: pcbi.1010761.s009.xlsx-Epi_GEMs-V1032
Genes (43): TNFRSF18, CEP250, ATXN7L2, SPON1, ARID2, GPR160, CHERP, KRT75, PSPC1, ATF2, TXNRD1, APOC1, TTPAL, DCP2, BDKRB2, FBRS, KRT80, TANGO6, PLEK, GTPBP2, PLB1, GATAD2A, STRADB, HS3ST3B1, TUT7, SYNGAP1, EPHA4, DDX19A, POM121C, PLEKHF2, PRRC2B, MSL2, CHCHD6, HSF4, LPCAT2, SEMA4A, UBE2Q1, FBXO42, PGM2L1, CEP170, CHI3L2, ZNF766, PIK3C2B

Column: pcbi.1010761.s009.xlsx-Epi_GEMs-V1033
Genes (49): EVI5, PRMT7, ABHD2, GALT, PRR14, ZNF775, IGF2, MPZL2, AFAP1L2, AGGF1, MYCL, SRGAP2, CBFA2T3, ZNF345, GAPT, TPCN2, EPS8, TIPE1, NADK, GNB5, MAST3, ZDHHC6, KYNU, APOM, CPLX1, SLC12A6, SATB1, GNL3L, KIN, NOXA1, HCK, EGR1, GCLM, GPX3, BRCC3, TRAFD1, LRRC69, DMTF1, RASSF3, TENT2, AXIN1, CCDC146, ZNF414, CSTF2T, NCOA2, ATG9A, HNRNPUL2, SIK3, GFOD1

Column: pcbi.1010761.s009.xlsx-Epi_GEMs-V1034
Genes (45): KDM4B, DNAJC16, GOLPH3, ZNF677, PLEKHH2, SBF1, KMT5B, PTGR3, DSE, ICAM1, CAPN7, ZNF611, NADSYN1, ZNF814, RIC8B, ZNF385A, NRP1, SLC39A9, ZBTB38, CCDC18, GNB5, MED16, ATG14, TARS3, STRN3, DEPDC5, TM4SF18, ATF2, H2BC15, ZBP1, NPRL3, ATXN2, BATF, ZBTB25, PPP1R12B, RAD51D, CLIP4, SC5D, TRPV2, SPTLC2, ARID4A, C2, CENPB, ALDH5A1, ZNF605

Column: pcbi.1010761.s009.xlsx-Epi_GEMs-V1035
Genes (42): RCN3, IGFBP4, TRIM73, PPP1R21, PRKAG2, KIF3A, NFKBID, RPP21, KPNA2, ZNF331, DCP1A, ADARB1, MPPE1, KDM6B, S100A7, ITPRIP, KMT2D, DOCK10, ZBTB39, ANK3, RBM43, CLDN5, SNN, PLEKHF2, LZTR1, SMIM8, SSH1, NRP1, DDI2, PTGDS, PIKFYVE, F2RL3, CNOT11, PCYT2, RBM26, RPS6KA3, TAF8, MEF2C, POLRMT, DPYD, SORD, SH2D2A

Column: pcbi.1010761.s009.xlsx-Epi_GEMs-V1036
Genes (47): ELAPOR1, HOMER1, EXOG, PTPN12, SESTD1, TBPL1, BORCS5, GOLGA8A, RIF1, XRCC4, ACSL1, TASOR2, RINL, CDC42EP4, JOSD1, AGR3, STK32C, PHLDA2, ABHD17A, LGALS7B, ST6GAL1, LTO1, ZSCAN26, TRIM21, CTCF, GREM1, AUTS2, CASP10, OTUD5, QSOX1, FCHSD2, ABCD2, NCOA2, PLAUR, LARP4B, CHORDC1, NR3C1, PHTF2, ADCY7, ZNF773, SERP2, PDE2A, GNS, PLCE1, CHN2, S100P, ALG12

Column: pcbi.1010761.s009.xlsx-Epi_GEMs-V1037
Genes (47): NAA25, KIF22, ANO6, PLCL1, NOTCH2, TRIM4, CD52, DMXL2, INPPL1, PERP, RIF1, TASOR2, TMEM62, PECR, LRIG1, KRIT1, ITGA5, EED, PCID2, CAPN15, ELK4, DYNC1LI2, TFPI, NCOA1, RBM34, PHF7, GARIN2, RNF41, SYS1, ARHGEF26, TMEM191B, SNRNP48, CEACAM1, AGFG1, NIBAN3, TNK2, CLOCK, ZNF382, ABCC10, FKRP, D2HGDH, RB1, MSLN, PTAR1, MPPE1, VPS53, NCOA4

Column: pcbi.1010761.s009.xlsx-Epi_GEMs-V1038
Genes (45): H2BC21, STRN4, ZNF16, SBK1, ETV6, MNT, HIRA, HAS2, HIF1AN, IGIP, NOTCH3, RANGRF, PIP4P2, FBP1, RHOT1, CLEC11A, LY96, FGD4, CHD7, RUNX1, ANKRA2, HIPK2, TNFRSF4, FLCN, TANGO6, FAM193B, BLTP3A, HSPA1A, OCEL1, MKLN1, MKNK1, NEDD1, SPTY2D1, FBXO21, PATZ1, LPL, ZNF117, VPS41, RFXAP, STRN3, CYB5D1, EVI5, DPF2, MAP2K6, POLL

Column: pcbi.1010761.s009.xlsx-Epi_GEMs-V1039
Genes (45): ZNRF2, HBA1, MKLN1, PLXNB2, HGSNAT, ZNF410, DPF3, KLHL17, PCDH9, TRIB2, MAVS, PHC1, KIF1B, BRD1, APC, ZNF765, MOSPD2, RBMXL1, SPRR1B, DPYSL2, ACRBP, ST6GALNAC6, NMT2, DIS3, PIEZO1, USP33, STAM, KMT2C, ZNF668, GNPAT, ZFYVE26, ZNF784, TRPM7, CHD3, AFF1, GLE1, HERC6, MED29, ATP13A3, ZBTB1, PGBD4, TSPAN5, SH3YL1, SLC35E3, PRKD3

Column: pcbi.1010761.s009.xlsx-Epi_GEMs-V1040
Genes (44): CD83, OPN3, KHDC4, PRG4, CNOT9, RNASEL, ZNF451, CSF2, PUM2, ITK, DOCK5, HS3ST3B1, IRAK1, CMTR1, TIA1, MYO6, METTL22, RIC3, ARAP2, BRWD3, SLC37A3, RLF, ZSWIM8, MPHOSPH9, PEX39, LTN1, ST3GAL1, OASL, NMB, AP5Z1, CD86, ATG14, AEBP1, PILRB, SBF1, AREG, PLXNA3, PRR7, NCK2, LRIG1, PPM1D, HSPA1B, PPP1R12B, TCF4

Column: pcbi.1010761.s009.xlsx-Epi_GEMs-V1041
Genes (42): AASDH, TRIQK, SUGP2, DIABLO, ANKHD1, SHTN1, CHRNB1, NCDN, PMS1, SYP, GABARAPL1, PTGR3, MALT1, MAP3K3, GPR183, TIMP1, NECAP1, NRF1, CPQ, MPZ, LRRC28, NFATC2IP, TBC1D2B, ASCL2, KCNK12, CFL2, BDP1, CHM, RPS6KA3, GPR160, LRRC37B, ORC4, METRNL, MIDEAS, PHC2, CCP110, PSME4, POLR2A, MAU2, UBE2S, XRCC4, CNOT10

Column: pcbi.1010761.s009.xlsx-Epi_GEMs-V1042
Genes (45): SPATA20, TMEM140, PLBD1, P4HA1, AKAP7, ENO2, MS4A4A, SPATA6, CTSV, RIC1, SOS2, AGAP2, VPS36, MSH3, IQCB1, CYP1B1, TNFRSF18, ZNF100, HOPX, NLRX1, RCBTB2, FAM76A, RBM12, ATP6V1E2, CREBBP, MX1, MALT1, CTSO, TMEM91, OSGIN2, SNCG, TFCP2, SH3TC1, C3orf62, CTDSPL2, VIRMA, ITFG2, SFMBT2, WWC3, CENPT, WDR83, MARF1, GTF2B, NECAP1, STX1A

Column: pcbi.1010761.s009.xlsx-Epi_GEMs-V1043
Genes (48): NTHL1, ZNF84, UBE2S, VIRMA, KDM7A, MORN3, KLF2, C5AR1, GABARAPL1, TARBP1, RXRB, OMA1, ATP13A2, TRIB3, ZNF217, SLCO3A1, DPY19L3, HOXB2, VPS37B, TOM1, HVCN1, ERAP1, CNOT8, FXYD6, NAA25, PNPLA6, BEX3, CLASRP, RHOQ, CEP350, CDC42EP3, LIN37, CERK, FAM13C, ZNF814, SERTAD3, TSPYL4, TMEM191C, SNAP47, GNA13, IGHMBP2, AP4E1, PNPLA2, LCOR, UBR4, NIBAN1, TBCD, LYRM9

Column: pcbi.1010761.s009.xlsx-Epi_GEMs-V1044
Genes (47): HDAC4, HPSE, DNAJC13, AHI1, PGGT1B, POFUT4, ARAP2, NOL4L, TARBP1, PLXNB2, BICDL1, GOLGA8Q, FOXO3, IKZF2, SHLD2, SIMC1, CCNY, GAPVD1, SLC17A5, SERTAD3, VHL, CRTC3, MON2, DYNC1LI2, PLPP5, SELENOM, ICE2, IFITM1, NAF1, FBXO42, NFX1, TMEM63A, RASSF6, TTC22, CHCHD6, TYK2, PURA, HOXB3, NBEAL2, CNOT6, NDST2, IL32, MDFIC, HPS1, APOBEC3G, ATP9B, ZNF675

Column: pcbi.1010761.s009.xlsx-Epi_GEMs-V1045
Genes (45): HTT, TAF8, PSME4, IGFL2, UBE2C, TTC39B, BCAS1, CHERP, UNK, NBPF14, SDR39U1, ZNF84, ATP6V1A, MIA3, FBXO32, TTC7A, IFITM3, NECAP1, CHM, KPNA6, NBEAL2, TAGAP, KLHL9, SIGLEC7, PIBF1, MIB1, FBXO46, PPFIBP1, TASOR2, RFXAP, RFNG, HUWE1, IFIT1, HOMER1, RASGRP1, NXF1, MAP2K4, PLCXD1, CNTNAP3B, AQR, RNF6, STN1, MTREX, CNOT6, KDM4C

Column: pcbi.1010761.s009.xlsx-Epi_GEMs-V1046
Genes (45): XPNPEP3, RBBP5, H2BC11, TNS2, CD200, MARF1, FAM25A, ZKSCAN2, CNPPD1, CSGALNACT1, TFR2, ACCS, NT5C2, AQP1, GNAQ, SHPRH, LLGL2, USF3, CDK19, ANKRD37, AIF1, MSH3, ZNF461, MSL1, DUSP10, CDK13, ACAD8, ATOSA, RCAN1, OBI1, LAT2, SGK3, GNG4, RDH11, RRP12, LIMD1, ACSF3, ZNF747, SNTB2, RGS2, ST8SIA1, LSM14B, DEPDC5, TASOR2, HENMT1

Column: pcbi.1010761.s009.xlsx-Epi_GEMs-V1047
Genes (45): SETX, CSF3R, TMEM116, SF3A1, OAF, EPM2AIP1, CNOT6, ACSS2, LLGL2, HAGHL, GAS7, HS3ST1, DUOX1, SLAMF7, TTC7A, SGF29, NOL4L, SNIP1, SORT1, ZNF654, ZNF107, LDLR, CLNK, MCTP2, CARF, DRAM1, LTC4S, UBXN2B, PIGM, HUS1B, IL10, CSF3, NUAK1, SMG7, SNX13, POLRMT, TOR1AIP1, HERC4, RORA, CLASRP, SGSM1, OTUD7B, DCN, IRF5, CEACAM1

Column: pcbi.1010761.s009.xlsx-Epi_GEMs-V1048
Genes (41): ZCCHC2, CLEC11A, KLK11, ITGA6, ZNF420, CIPC, SLAMF1, ATAD2B, KRI1, PLAAT2, SERINC2, TRUB1, MTUS1, ADAT1, PTGES, RNF24, SEC23IP, FHL3, PIGN, SUPV3L1, MSL1, MRI1, CARS2, ZNF518A, CCDC9, DENND1C, PLAGL2, KIAA0319L, SKIC2, ZNF605, ZNF726, TSC22D2, ZBTB37, SPRR1B, RBSN, AFTPH, PIGG, ZBTB7B, NUMA1, SMAD9, MRTFB

Column: pcbi.1010761.s009.xlsx-Epi_GEMs-V1049
Genes (43): HES4, SLC2A13, EHMT2, SLC35E3, SBF1, ACP3, IKZF2, MBOAT7, TTC7A, ATXN3, DOT1L, CLDN11, KPNA6, SS18L1, SP1, DICER1, MYBL2, ME2, SEC24C, CBLL1, GGT1, CD28, MAPK8IP3, ZRSR2, FAM217B, MUCL1, PTMA, U2AF1, COL4A1, MAPRE2, PSMA6, RAPGEF2, DDI2, TACSTD2, RANBP2, MEI1, PRCP, ZNF44, KLHL2, POLR3A, PLEK, PTPRS, SPINK2

Column: pcbi.1010761.s009.xlsx-Epi_GEMs-V1050
Genes (46): FEM1B, GPR82, FBXW11, MYCL, RRM2B, SBNO1, TIRAP, STAT4, TPCN1, ARHGEF15, SLC30A1, MYO5A, BASP1, PTPN12, FAM219B, BTN3A3, ZFYVE16, BBIP1, CREBZF, CDKN2D, CREB3L2, MCRIP2, SESN1, DENND6A, RBBP5, POLR2A, TP53I11, VIRMA, FAM24B, SULT2B1, ARAP1, XIAP, LRIG1, C2orf68, ARHGEF26, IRAG1, MTO1, SOAT1, MCOLN1, EZH1, NR4A2, KRT4, LRG1, FBXO44, TMEM41B, ITPRIP

Column: pcbi.1010761.s009.xlsx-Epi_GEMs-V1051
Genes (46): AEBP2, MFHAS1, JADE2, SPTBN1, DUSP1, NPRL3, TEPSIN, FANCA, CAMK2G, DUSP23, PI4KA, MLLT6, ARL5B, OGT, SOX17, CNTRL, DTNBP1, NADSYN1, BCDIN3D, LRRK2, ZNF222, CLOCK, EAF1, SFSWAP, NCOA1, BLOC1S3, NFIL3, ATF2, PAN3, HPS4, CCNA2, FOXJ3, OPN3, PUS10, ARMC8, TMEM87B, TMEM86B, WWP2, ZCCHC10, RASA2, RFTN1, PTCD3, FBLN5, CCDC170, HECA, PLXND1

Column: pcbi.1010761.s009.xlsx-Epi_GEMs-V1052
Genes (45): TGM2, LTB4R, ZNF736, COL13A1, FOXK1, CASC3, FCSK, ZSCAN25, IKBKB, FBXL4, HPGDS, DDX51, SP2, NECTIN2, MT1G, PSEN1, PITPNM2, SLC27A2, NKAPD1, NSUN3, FHL3, COQ7, RNPC3, FBXL17, ABCD4, MSC, TCOF1, ASF1A, TRAPPC2, DUSP23, TBX21, REV3L, CCR4, MON2, RAI14, MZF1, SNCG, ZFAT, LEMD3, TCF20, ELAPOR1, CD4, RFX3, STK11, DLG1

Column: pcbi.1010761.s009.xlsx-Epi_GEMs-V1053
Genes (47): AGGF1, LY75, ZNF181, ZNF721, PPM1A, SIRT1, CDYL2, PRSS8, RAB2B, ATF2, NEXN, SLC2A3, CHI3L1, PPP1R12C, TRIM11, RUFY1, AHR, ZNF92, NFATC2, GJA4, LY6G5C, FAM3D, TCEANC2, TMEM71, CUL9, CHMP7, KRT1, TCF20, WDR73, CARS2, MIOS, DUSP4, HACD1, BRWD3, PPM1L, FBXO21, LRRC27, KLHL12, AXIN1, SNX13, DUSP5, SH2B2, PM20D2, FEM1C, RFWD3, ZKSCAN8, PPOX

Column: pcbi.1010761.s009.xlsx-Epi_GEMs-V1054
Genes (47): FAR2, TCTN3, ZNHIT6, EMP1, IL13RA2, ZNF583, RINL, ZNF783, SIPA1L1, TBL1X, NLRP1, PIAS2, EAF2, LILRA5, ZFYVE28, KLHL36, GTPBP10, PCNX4, PSPC1, SMPD1, THAP12, PDGFB, CPAMD8, SEC24B, ZCCHC8, ZNF740, CCNT2, NSF, MAPK14, CXXC1, ATMIN, NPLOC4, DUSP4, WDR83, NFATC1, SGF29, MAP2K7, ACAT1, DUS2, ITM2A, TAB2, DKK3, ACSL1, IGFBP5, ACTA2, SCN3B, SMIM5

Column: pcbi.1010761.s009.xlsx-Epi_GEMs-V1055
Genes (42): LPIN2, DHFR2, IDE, COX7A1, LRRC75A, REXO1, KLHL2, TMEM45A, GABPA, TNPO3, PAXBP1, PDZD8, FHL1, PITPNM2, LENG1, H2BC11, PTTG1, CLN8, GPD1L, SRD5A3, POFUT4, SUGP2, RUFY2, MTMR12, CEP350, YTHDF3, ICE2, HSDL1, ADA, MED1, NRL, CPSF2, TDRD7, IFI30, DGCR2, TMEM80, TOM1, SETD7, MAPK14, SLC51A, GATA3, UBE2V1

Column: pcbi.1010761.s009.xlsx-Epi_GEMs-V1056
Genes (47): WDR7, DYNC1LI2, NPIPB15, TAS2R4, RALGAPA2, NUPR1, PATZ1, ZFHX3, CITED2, HHEX, PGD, IL32, SLC35E2B, MIIP, POLR2A, CLDN15, HIPK2, ZNF263, NPC1, ZNF792, INPP5B, RXRA, ZNF281, ELL2, SWAP70, CKS2, PRKCE, APOA1, HDAC10, CEP290, ZNF726, MED17, VRK3, CCNY, MAPDA, BDKRB2, H4C5, ARIH2, FILIP1L, DMGDH, BCL9L, ZNF354B, GABARAPL1, CD74, CTBS, FURIN, TASOR2

Column: pcbi.1010761.s009.xlsx-Epi_GEMs-V1057
Genes (45): ARHGAP35, DLG1, BCL11A, PRKX, ADAM19, EML2, WDR83, ZCCHC3, KIDINS220, PHLDB3, ACSL1, PPWD1, NECTIN2, GIMAP8, LYPLAL1, RAD51D, REM2, EXTL3, COCH, THAP12, PANK3, CENATAC, DOCK9, PSMA6, FBXW11, SNX27, CHFR, LSM14B, ASCC3, RPL23A, WDFY1, THUMPD1, FAM199X, NRL, U2AF1L4, CENPV, ZCWPW1, KRI1, STK39, EXOC2, TARS3, CD7, LILRB3, SLC35A3, DNAJC5

Column: pcbi.1010761.s009.xlsx-Epi_GEMs-V1058
Genes (49): TRIM25, USP9Y, SSH1, ZNF567, PRPF39, IFITM1, FBXO34, MAP7D3, MFAP2, SLC38A7, PRKX, HERC4, MAFK, CCAR2, KREMEN2, APOC1, WDFY1, TPPP3, SNX14, UVRAG, ZNF33A, OGT, ESM1, RAB30, GBP1, MICAL3, ZKSCAN1, SLC16A11, SETD1A, VCL, CCND1, MB, RNF113A, SEMA3A, LRRN3, RETREG3, LCN2, TACC3, RMDN2, CDK5RAP1, CHRNE, PELI1, DGCR6, ZNF506, ZNF502, SOAT1, CYP4V2, NBPF15, HMGCR

Column: pcbi.1010761.s009.xlsx-Epi_GEMs-V1059
Genes (43): RAF1, BGN, SFMBT2, CMTM8, MED17, PKN2, PBXIP1, TAB2, OXSR1, SYNJ1, RNF170, ZBTB43, DUSP1, NPHP3, BPGM, CHD7, FAM117B, BATF, ABR, MSL1, RGS3, CASP2, ZNF780A, CUL2, DDX60L, RNF6, CGAS, STRN, ZNF665, ZNF117, ANKRD13A, MTO1, CAV1, PM20D2, ARHGEF7, PABPC3, PROB1, NAA30, EPHB6, GSDMB, ABCC10, HK2, ZNF7

Column: pcbi.1010761.s009.xlsx-Epi_GEMs-V1060
Genes (43): ANO6, MXRA8, ATG14, CAV1, FUT4, KDM4B, WDR76, ABHD2, ABR, LYG2, CDK11A, JUNB, THAP6, CAAP1, CCL21, PTPRN2, GATAD1, DPYSL2, MPZL2, AMT, SPATA6, CASS4, APMAP, CYBRD1, SMAD7, RAP1GDS1, BLM, UMAD1, CD5, DENND6A, CAPN15, ARIH2, DDX19A, CHRNB1, FAABTP, FKRP, IER5L, TMEM45A, SENP5, GCH1, MYO15B, ZNF280D, DYRK1A
